Paper: PMC8696003
Gene lists read by software from the paper's tables and supplementary files (Rummagene). Names were converted to human gene symbols, whatever the organism studied; row order is not kept.

Column: fcell-09-763347.nxml--Gene_name
Caption: GDF5, MYO1C, PRELP and SEMA3F. The details of the hub genes are listed in **Table 5**  Summaries for the function of hub genesCD74FRZBFSTL1GDF5MYO1CPRELPSEMA3F
Genes (7): CD74, FRZB, FSTL1, GDF5, MYO1C, PRELP, SEMA3F
